Paper: PMC3121741
Gene lists read by software from the paper's tables and supplementary files (Rummagene). Names were converted to human gene symbols, whatever the organism studied; row order is not kept.

Column: pgen.1002097.s010.xls-Table_S8-Table_S8_Intersection_between_IRF8_target_lists_from_Ref_31_and_those_from_the_present_study
Caption: direct targets. The list of 84 IRF8 primary targets was compared to our results (**Table S8**)  Intersection between IRF8 target lists from Ref. [31] and those from the present study.(XLS)  Click here for additional data file
Genes (72): ACTG1, BCL11A, BLOC1S6, CAPZA1, CD244, CD36, CD38, CD53, CD74, CD82, CDK20, COQ10B, CTSS, DARS2, DHRS9, DHX58, GPNMB, GPR18, IFI35, IFIT1, IRF9, ISG20, ITPR3, KCNMB1, KCTD17, LY86, LYN, MAD1L1, MARCHF3, MEF2D, MICAL1, MOB3A, MOV10, MS4A7, MX1, NCF4, NCOA7, NUDCD2, OAS1, OAS2, OAS3, PARP9, PDE7A, PGM3, PIPOX, PKIB, PLD1, PPM1M, PTGER4, RECK, RIGI, RTP4, RUNX2, S100A10, SASH1, SDC2, SLC15A3, SLC2A6, SP110, SPAST, STAT1, STAT2, TFAM, TLR4, TMEM116, TMEM123, TMT1B, TNFSF13B, USP18, VPS25, XAF1, ZFP36
